Gene lists read by software from the paper's tables and supplementary files (Rummagene). Names were converted to human gene symbols, whatever the organism studied; row order is not kept.

Genes (11): ATP5PF, F10, F11, F12, F2, F3, F5, F7, F8, F9, MAMLD1
Column: nanomaterials-12-04261.nxml--Experimental_Run
Caption: The proposed statistical design generated 19 experimental runs (formulations), including 4 replications (**Table 2**)  Experimental design and measured responses for the optimization of DOX-loaded GO/ CS/GP CH. X1: GO concentration, X2: CS concentration, X3: CS to GP ratio, Y1: gelation time, Y2: force required for injection, Y3: degree of porosity, Y4: swelling capacityF1F2F3F4F5F6F7F8F9F10F11F12F13F14F15F16F17F18F19

Paper: PMC9736459
